Paper: PMC5050052
Gene lists read by software from the paper's tables and supplementary files (Rummagene). Names were converted to human gene symbols, whatever the organism studied; row order is not kept.

Column: NIHMS749207-supplement-10.xlsx-Sheet1-Supplementary_Table_S3_Primer_sequences_for_NF-kB_target
Caption: cDNA and primers for indicated genes and GAPDH or EEF1A as the endogenous control (**Supplementary Table S3**)
Genes (10): NCAM1, TRAF2, BCL2L11, IL1R1, GAPDH, IL4R, ABCB9, EEF1A1, IL6R, IL6
